Paper: PMC8748497
Source: Rummagene, which extracts columns of genes from supplementary tables. Genes are given as human symbols even where the study used another organism, and not in the table's order.

Column: 41467_2021_27732_MOESM8_ESM.xlsx-Supplementary_Data_5-Unnamed_1
Caption: by liquid chromatography-mass spectrometry analysis (LC-MS; Fig. 4b, Supplementary Table 1 and Supplementary Data **5**)  Suppl. Data 5
Genes (129): ACTBL2 ADAR ANKRD17 APTX ARID3B ASH2L BANF1 BAZ1A BEND3 BLM CBX3 CDK2AP1 CHD7 CPVL CRIPT CTBP1 CTBP2 CUX1 CWF19L2 DAP3 DDX47 DKC1 DLX2 DLX6 EDC4 EMD ERAL1 FANCM FUS GATA2 GATAD2A GRHL1 GRHL2 HADHA HIC1 HIRA HMBOX1 HMG20B HOXA10 HSPA5 HSPA9 HSPD1 KDM1A KDM6A KIF2C KLF3 KLF4 KMT2C KMT2D KTN1 L3MBTL2 L3MBTL3 LATS1 LIG3 MAGT1 MAP7 MAZ MGST3 MINK1 MTA1 MYC NFXL1 NPM1 NR2C2 OGT PARP2 PBX1 PCBP1 PLEC POLG2 POLRMT POU3F2 POU3F3 PRDM10 RBBP5 RBPJ RCOR1 RNF2 RPA1 RPA3 RPL36 RPS4X RPS6 RREB1 RSBN1L RUNX1 RUVBL1 RUVBL2 SALL1 SAMD1 SATB2 SLC25A10 SLC25A11 SLC25A13 SLC25A3 SP3 SP4 SSBP1 SSR4 TCF7L2 TFCP2 TOP2A TOP2B TRMT1L TRPS1 TRRAP TTF2 TWNK UBP1 WDR18 WDR43 WDR5 WRN XPO1 XRCC1 ZBTB10 ZBTB39 ZBTB7A ZC3HAV1 ZFHX4 ZFP64 ZKSCAN1 ZNF148 ZNF24 ZNF281 ZNF384 ZNF516 ZNF638 ZSCAN21
